Paper: PMC4685226
Gene lists read by software from the paper's tables and supplementary files (Rummagene). Names were converted to human gene symbols, whatever the organism studied; row order is not kept.

Column: jrd-61-589.nxml--Target_triplet_DNA
Caption: plasmids on exon 17 of mouse Aqpep were constructed by the OLTA method (Fig. 1**Table 1**)  Amino acid sequences of DNA recognition sites in each zinc-finger motif used in the ZFNsGGCGACCAAGAAGTAGCAGCTTGA
Genes (8): GGCT GLS QPCT ITGA2B TSHZ1 TBX1 GAA GCA
